Paper: PMC5592092
Source: Rummagene, which extracts columns of genes from supplementary tables. Genes are given as human symbols even where the study used another organism, and not in the table's order.

Column: NIHMS73131-supplement-Supplementary_Table_2.xlsx-4_Common16_Diff_Expressed_Genes-Unnamed_5
Caption: type SPOP or two recurrent endometrial and prostate cancer SPOP mutants in Ishikawa cells (**Supplementary Table 2**)
Genes (15): S100A16, SCNN1A, FOSL1, MYADM, H1-0, NEXN, GLIS3, LOX, ZYX, FGFBP1, H1-2, GAL, SPON1, H2BC5, NTS

Column: NIHMS73131-supplement-Supplementary_Table_2.xlsx-6_Untreat_Signature_180_genes-Unnamed_5
Caption: type SPOP or two recurrent endometrial and prostate cancer SPOP mutants in Ishikawa cells (**Supplementary Table 2**)
Genes (172): TMUB1, H2BC5, GAL, NDUFS8, TOP1MT, HES6, PRSS12, PRSS8, SEZ6L2, ZNF532, CLPP, PRR36, S100A16, RCN3, KRTAP2-3, PRIM2, GNB4, COL6A1, MAPK13, CAMSAP3, TIMP1, LRP5, MDK, LTBP4, H1-0, BRD2, ALPG, PGR, HLA-C, SATB1, DHRS2, CDC42EP1, CAPN6, FSCN1, GUK1, CCDC124, IL1R2, ISOC2, PIK3R3, COL1A2, LOX, FXYD5, IFITM3, SREBF1, TMEM161A, PABPN1, BCAT1, TSKU, COL1A1, LAMB3, H2AZ1, TNFRSF12A, EHF, FAM174C, FBLN1, S100A10, BCAM, H1-2, BTBD2, NEXN, COL26A1, ATP5F1D, COL18A1, KIFC3, ARL4C, MT-ND4, SERINC2, SPRY2, CHPF, DVL1, GADD45GIP1, TIMM13, MBD3, CRABP2, RASSF7, SF3A2, SCNN1A, GREB1, HAPLN3, MRPL1, OBSL1, AGPAT2, ZYX, MLST8, TRIB2, RNH1, FGFBP1, VEGFB, IGFBP2, SPON1, HSPB1, NCOR2, ZMIZ1, TCF3, ATXN7L3B, MICALL2, LTBP3, THBS1, ID2, HSPG2, CCDC146, PYCR1, NDUFB7, SAC3D1, CUEDC1, STX10, GAS2L1, RNPEPL1, NQO1, NME4, ULK1, APOE, FKBP8, TNRC18, CLDN16, ANO1, ELOB, MT-ATP8, IER2, MT-ND6, H2BC21, ARRDC4, DPP7, ARL2, RAP1GAP, CPNE1, COL6A2, SLC48A1, MFAP2, TELO2, CIC, PODXL2, ARL4D, FOSL1, CTSD, THBS4, CIRBP, PALM, EMX2, GLIS3, TUBA1B, TJP3, MRPS6, NPAS3, WNT7A, PPP1R1B, CAV1, COL9A2, RHOU, ALDH3A1, DOK7, RFNG, FSTL1, RAI1, SOX9, YIPF2, PPIB, CAPN15, PCSK9, PROS1, ZC3H7B, IGSF8, RAB11B, C12orf57, NFIC, H2AC6, MYADM, APBA2, EVPL, NTS, FCGRT, EGFL7

Column: NIHMS73131-supplement-Supplementary_Table_2.xlsx-8_500nM_Signature_134_genes-Unnamed_5
Caption: type SPOP or two recurrent endometrial and prostate cancer SPOP mutants in Ishikawa cells (**Supplementary Table 2**)
Genes (133): ABCA2, FGFBP1, GNB4, NQO1, GAL, KCNJ5, SAMD4A, PEG10, PSD4, PRSS23, TNC, NTS, SCNN1A, TTYH3, EZR, FAM234A, COL4A2, OGFRL1, AXL, NIPSNAP1, HOMER2, ASNS, BOC, ZYX, IFFO2, EFNB2, PHGDH, RASAL1, AKR7A2, HS6ST2, WLS, PHLDA2, COTL1, CDC42EP3, ELL2, FOSL1, ADAM19, ASS1, MYOF, MICAL2, CRISPLD2, TPM4, S100A16, PITPNM1, ITGB8, ACSS3, CAPN2, GLIS3, TMTC1, DNAJB2, CA2, CALD1, PLXDC2, H1-2, ITGA2, FBLIM1, AMIGO2, CLGN, OSGIN1, LBH, IDH2, EPHB2, MYL9, NF2, SPON1, ADM, LAMA5, DCDC2, COL2A1, MET, NEXN, ID1, FHL2, MYADM, MRC2, CORO1C, H1-0, TP53, CLCF1, LAMC2, COL4A1, CAV2, EMP1, NCEH1, LRRFIP2, CCDC50, AHNAK, ARK2N, NRCAM, EGFR, LRRFIP1, LOX, MEOX1, LCP1, CILP, MSRB3, TGFBR2, SERPINE1, CIRBP, PDLIM5, PVR, ACTA2, FOSL2, GLIPR1, SLC39A8, EYA4, DCBLD2, ST6GALNAC2, SEMA7A, CD44, AKAP12, FN1, TRIO, GPX3, CCN2, SHISA3, TUFT1, PLK2, GPX4, SMURF2, ETS1, AKAP13, ESPN, FGD4, TUBA1A, H2BC5, SVIL, FAS, JUNB, LPP, MSX1, FAM171B, PBX1

Column: NIHMS73131-supplement-Supplementary_Table_2.xlsx-10_2uM_Signature_1012_genes-Unnamed_5
Caption: type SPOP or two recurrent endometrial and prostate cancer SPOP mutants in Ishikawa cells (**Supplementary Table 2**)
Genes (998): NCOA2, RPS26, COA4, LPIN2, PDS5B, GNE, PHIP, SH3GLB2, BRCA2, MYG1, CD44, KLHL13, CLCN4, MMUT, RPL34, TEAD4, VPS13B, MTR, DRAP1, DSG2, PIK3C2A, SEMA7A, ID2, GPD2, PPA1, UFC1, RNF213, CNTN1, NT5C3B, S100A2, DHTKD1, ZNHIT1, SLC12A6, TMED8, DHX34, UQCR10, HMOX2, HIPK2, MED8, RAB32, FREM2, RHOC, PCDH9, IGFBP2, AP1AR, KCNJ5, PUS7L, MCRS1, PUS1, WNK1, CGN, TBC1D5, RCBTB1, HSPG2, MIB1, ZNF711, UXT, MRPL27, TMTC3, NDUFB11, MGA, PTPN11, NUBP2, TXNL4A, KRT19, PLA2G4A, PIKFYVE, ATP2B1, IFFO2, SLC30A9, STIL, VPS13C, OSBPL1A, PHF8, FAS, BCOR, EBP, MLST8, PHF6, TOM1L1, ITGB3, EIF3K, SORBS3, H1-0, SIVA1, COMMD6, TP53INP1, RASSF1, TWF1, MANBAL, COPRS, DOCK1, LNPEP, KRT17, PRRC2C, SLC35A3, FAM174C, IDH3A, NDUFS3, NAA38, TPRA1, PODXL, KIF15, STAT2, CD81, GPRC5C, KNTC1, MYADM, RECQL, ZMYND19, LYPLA1, CHCHD1, TUBA1B, RSRC1, EZR, CLASRP, MRPL28, RPL23A, UBL5, PGLS, MBD3, SGTA, GAS2L3, MIGA2, RPL28, SCNN1A, GJA1, COPE, APPL2, UBE4A, ATP5MJ, EGFL7, R3HCC1, NOP53, EIF5A, G3BP2, TANC1, PSMA7, PSMA1, PGAP1, HDAC9, PLP2, MT-ATP6, AXL, PRPF31, AURKAIP1, NUP160, VHL, CENPT, SURF2, PMEPA1, UTP14C, PVR, IGF2R, COTL1, HMGN5, RNPEPL1, ARL2, FOSL1, TARBP2, MYDGF, BCL2L12, FRYL, HS2ST1, SEC24C, IRAK4, DPP7, H2AX, SMARCA2, PRRC2B, ZDHHC20, SPIN4, RPL13, SOS2, MAPK12, COX7A2, CARS2, PRSS23, GADD45GIP1, TELO2, ROCK1, MPP7, ZDBF2, ATP2B4, BANF1, TMEM208, TMSB4X, LIN54, HMGCS1, ECI1, H2AC6, SPTLC2, MED12, CD320, ATP5MF, CDC14B, QSER1, CNOT1, TANK, SEC61G, ST6GALNAC2, ADD3, PRKAA2, UBA52, FTSJ1, HMMR, CHAMP1, MRPS2, DHX40, ADRM1, FBLN1, EXTL2, STAT1, VAMP8, MDK, RPLP2, SLC2A13, CHTF18, RPL35A, FBN2, SLC2A8, COL7A1, TRMT1, BACH1, COPS9, SLC6A15, SMARCC2, CDK5RAP3, TRPS1, JMJD1C, CLCC1, PQBP1, ELOF1, TTYH3, FCGRT, WFDC2, NEDD8, ITPR3, SCAMP1, RPL37A, MEGF9, EYA4, CLSPN, STARD4, RNH1, RPL21, POLRMT, TAGLN, LBH, LPAR2, BBX, ELAPOR2, HECTD4, STRN, CSRP1, MIDEAS, ADAM17, ZNF518A, SESN3, ZNF106, SLC30A1, POLR2A, TMUB1, TFPI2, PAFAH1B3, ZFP90, FBLIM1, SERPINE1, GADD45A, PNPLA8, PELI1, KIF1B, ISOC2, TRPM2, CCDC186, BRAT1, RCN3, GPATCH8, DVL1, RPS19, BCS1L, NEO1, SELENOW, DBT, USP8, TRNAU1AP, SEPTIN10, RPS16, AOPEP, GPATCH2L, RBP1, HOMER1, SSR4, DAPK3, NENF, ANKRD1, PSMG3, RPS28, PPP4C, PLCB1, PLEKHO1, CTSD, GAS2L1, KMT5A, SLC4A7, BOC, USP34, G2E3, CLCF1, NCR3LG1, RAC3, IFITM3, SBNO1, TOMM40, SSU72, PSENEN, RPL35, AGPAT2, ARFGEF2, RNF141, KRCC1, TP53BP1, KIAA1549, PFDN2, PDCD4, AKAP9, BMPR2, SOX17, PUF60, PPP1R14B, EDEM3, TRPM7, DDX49, CLN6, NECTIN2, ELOB, COL4A2, GALNT7, E2F7, C5orf24, WASHC4, SPON1, DDX39A, ATAD3A, MT-CO2, DLG5, UQCRQ, KCNE3, CSK, LEPR, CDC34, LTBR, RPL36AL, TOP1, WDFY3, RPS21, IMPACT, FBN1, CCNG2, AMIGO2, GLIS3, ITGAV, CCNQ, IL1R2, EPG5, PDLIM7, POLE4, NPAT, SLF1, PAQR3, RRP7A, ESR1, CPD, ANKIB1, GCC2, CCDC124, FAM50A, CAPN2, GOLIM4, APOOL, SGMS2, SAMD1, CFAP97, BCL9, DPY19L4, NSL1, UTP20, GUK1, RPUSD1, RRM2B, WDR83OS, KDM1B, C12orf57, ARL4D, ZNF770, LOX, AP2S1, NDUFB2, PLPP2, CDC42BPB, CDC42EP1, MYEF2, PRIM2, WDHD1, ROBO1, ASXL2, PLOD2, TASOR, ETNK1, KLHL9, LGALS1, TMEM87B, TIMM13, CUTA, SLIRP, OSBPL8, SLC38A2, TMTC1, FXYD5, MT2A, TRIP11, RNF181, SYNE2, NR2C2, HELZ, ARPC4, ZDHHC18, FBXL4, COL4A1, TMEM11, LAMP2, TIMM10, TAF2, RPL38, CRABP2, ATP5ME, DCTN3, ARHGAP19, RHOG, TMOD3, LSM7, RPS27A, JMJD6, BRWD3, ADGRL1, ATP7A, VAV3, VEGFB, CXADR, ALMS1, TCF4, RPL18A, PPP1R12A, SLC25A24, PKN2, RPL27A, SNRPE, ACSS3, PRKRIP1, H1-2, ATOX1, CAPN15, MT-CO3, OGFRL1, OXR1, ZNF217, KLHDC4, IDH3G, HIGD2A, TWSG1, RDX, CD151, ADAT1, CIB1, ACAP2, TMEM115, COMMD4, AFF4, NCAPG2, SEMA3C, NEK1, HEBP2, PGP, H2BC5, FSCN1, UBE2S, NUDC, EPHB2, UPF2, SMG1, BRWD1, RFNG, ZMAT3, ARFGAP1, RPS19BP1, SMC1A, COG5, ZFYVE16, RNF126, PCDHGC3, OCIAD2, SNRPD2, DZIP3, KNL1, CLTB, UBE2J2, VIM, BLVRA, MAP2, ANKFY1, SMCHD1, ST6GAL1, FGFBP1, HSD17B10, JMY, HINT1, GFM2, TRIR, SH3BGRL3, MEF2A, ATP5MC1, MT-ND2, CHM, VASP, KIAA0586, MT-CYB, PRKDC, SPIRE1, PRIM1, ARHGAP32, PAXX, ITPK1, BCAR1, PARP4, FMR1, TPM2, PRR11, POC1B, MYL12B, POMP, NIPSNAP1, PFDN5, SNF8, TTF2, SMG9, TBCB, KIF18A, FAU, RPL18, MEOX1, ACTA2, NF2, TASOR2, CDT1, FNBP1L, UEVLD, TMEM106B, VPS8, RPS15, MPDZ, MIS18BP1, MAN1A2, EMP1, CDK10, HSPBP1, UFL1, CASP8AP2, INTS3, KDM3B, NEDD1, CERS6, SEC23A, PRR14L, DDRGK1, CRYBG3, CLIC1, PLS1, RHOD, POLR2L, NOP10, GAL, KMT2C, TNKS2, MYO9A, AKAP11, POLR3K, ADAM19, NFAT5, COX4I1, CIAO2B, RPL9, MFSD12, GTF2I, NFKBIB, NDUFS8, TRIM11, CRELD2, SLC12A2, WNT7A, ZBTB43, COX6B1, HIF1A, DAGLB, MAP2K2, AFF1, INCENP, CHD6, CCM2, ALDH6A1, ACADSB, ESCO2, BTAF1, CILP, ANKRD17, RAD50, TMSB10, SLAIN1, SF3B5, POGLUT3, SHISA3, LAMB3, GTF3C6, TNIP2, CAPNS1, SRF, LCOR, HEATR1, DEF8, C18orf54, MRPL20, RPS29, MYL9, CLPP, CEP295, HM13, CHPF, BIRC6, PAPSS1, DMKN, LMBRD2, RMI1, HLTF, AP1S1, S100A6, ARMC6, KLHL8, NEK6, SLPI, SLC75A1, DDX51, SESTD1, ARRDC3, NAA10, GTF2A1, TBC1D8B, JTB, NDUFS6, MRPL14, MANEA, CCDC137, SMS, DENND4C, RRP9, COMMD7, ITPR2, ZYX, MRPL21, BCL7C, SLC9D1, MRPL54, RPSA, FASN, RASSF7, PARP6, TP53, GLIPR1, MED14, ALDH1L2, SRM, LSM5, RSF1, BRMS1, PMF1, CST3, USP53, MECOM, HUWE1, SPTBN1, AGAP3, TMEM219, QTRT1, MRPL52, BCKDHB, PRDX5, HRAS, SPP1, BAX, NCLN, TENM3, HMG20A, MISP, ANKRD50, GRK6, DCTPP1, PPP1R12C, KLHL24, PANK3, LRBA, FAM171B, MT-ND1, MIGA1, ALS2CL, DEPDC1B, SLC52A2, HDAC7, ZNF384, SLC25A40, FBXO11, ATP5MK, PODXL2, FBRSL1, ZBTB41, KIF14, CCDC50, NOTCH2, UTRN, SKP2, RPS11, LYRM7, NOP16, ZNF703, COL2A1, TMA7, NDUFV1, ROMO1, SNRPB, ARHGEF12, CAMSAP3, BOD1L1, MRTO4, SLC30A6, ARMCX2, XRN2, COA3, RO60, PTPRG, MRPS12, EFR3A, CHCHD2, PLXDC2, SEZ6L2, ATG2B, CLINT1, HSPB1, OSBPL11, RALGAPA2, TTC13, BLTP1, PTPN13, CSNK2B, ANXA11, SEC24D, MBTPS2, NR2F6, PTGES2, PRMT3, TEX264, ELF1, S100A16, EIF6, DNAJB2, TNRC6B, RHPN1, DYNC1LI2, ATP6V0B, SERTAD1, GADD45B, MAN1A1, ATAD3B, EMSY, TUBA1A, LGR4, PSMC3, PEG10, ENPP1, MYL6, CBL, MAD2L2, SEPTIN3, FBL, TIMM17B, TRUB1, RBX1, SMC4, PARP8, SRRM1, SEC61B, RPL32, CBX5, VPS28, CLTA, CNPPD1, HLA-C, SWI5, DUSP6, FHL2, ELOVL6, NDUFB7, SERF2, PIK3R3, POU2F1, ADM, UGDH, IGSF3, TNNC1, CHLSN, DCDC2, CDK19, MRPS26, PHACTR2, SALL2, SPTLC1, FAM135A, MBTD1, COL6A2, DOCK7, NDUFA1, FLOT1, LAMTOR5, ASH1L, TACSTD2, TIMM50, RPGRIP1L, TSPAN15, PMAIP1, MED13L, MAN2A1, TRIB3, NEK7, GIPC1, AASDHPPT, NEK4, FOXN2, BOK, C19orf53, MANSC1, DNAJC13, MGMT, TPRN, EDF1, FCHO2, SLC35F5, SLCO4C1, CCP110, ATP5F1E, WDR77, HSPA13, APOE, BIN1, ZC3H13, ATP5F1D, PLK2, SFN, DIPK2A, CLGN, ZNF761, GSTCD, TOP2A, NOC4L, PARPBP, SLC66A2, GNB2, ZC3HAV1, INHBE, EHBP1, HSPE1, RBM42, NOSIP, LAMC2, NTS, KRTAP2-3, SCYL2, RPS5, MRPL55, MUS81, PBX1, CYP2U1, LTBP1, XPR1, DMAP1, TLCD4, MYCBP2, USP54, TMEM147, COL4A5, TRIM2, NEXN, MT-ND3, ASAP2, FAT2, FASTK, BAG1, CEP192, CAT, NBR1, RPL29, MAPRE2, ANO5, SECISBP2L, ALG10B, FSTL3, AHNAK2, UBXN7, SH2B3, TRRAP, MON2, APAF1, FKBP9, IDH1, DCK, CALD1, GMPPA, STK26, FADS3, TIMM8B, TNC, CNPY3, CLCN3, S100A13, HSPA4L, RBP7, HAPLN3, NDUFAB1, FKBP8, RAPGEF2, UBR4, KIDINS220, ANK3, MDN1, KLHL5, SIRT7, LIPA, GSTO1, CD63, CHORDC1, TMEM161A, RPS9, DMXL2, RAB11FIP1, PTMA, NME1, FRAS1, RPL13A, UBL4A, AHR, TRAPPC8, RRP1, MICALL2, XRN1, COL1A2, FMN1, SLC5A3, USP28, ATRX, BCAT2, NCAPH2, LAMTOR4, SMC2, SMIM14, HEATR5A, THOC2, TIMP1, KIF3A, TOMM7, ASB6, ADISSP, WLS, UBE2M, FAT1, PSMB3, RMND5A, NAT9, MCM3AP, NLN, PRKAA1, ACADM, ME2, LAD1, CDH12, SAC3D1, AUP1, EP300, FNDC3A, RPS12, BRD3, SSNA1, HOOK3, STAG2
